Paper: PMC8628983
Source: Rummagene, which extracts columns of genes from supplementary tables. Genes are given as human symbols even where the study used another organism, and not in the table's order.

Column: IJNS-07-00072.nxml--Gene_Disease_Name
Genes (11): DCLRE1C ADA TTC7A FOXN1 PRKDC JAK3 IL7R PTPRC LIG4 CORO1A AK2
